Paper: PMC7347847
Source: Rummagene, which extracts columns of genes from supplementary tables. Genes are given as human symbols even where the study used another organism, and not in the table's order.

Column: 41598_2020_Article_67743.nxml--Pairwise_comparison; 41598_2020_Article_67743.nxml--Gene; 41598_2020_67743_MOESM1_ESM.xlsx-Discovery_Expression_Data-Unnamed_0; 41598_2020_67743_MOESM1_ESM.xlsx-Validation_Expression_Data-Unnamed_0
Caption: contrast, 445 gene probes were differentially expressed (P < 0.05) between DA and GBM (**2**)  Gene expression levels for the 27 genes differentially expressed among the three histopathological subtypes of diffuse astrocytic gliomas analyzedDA (n = 19)GABRG2CNTN3GABRB2SPXDPP10FSTL5SH3GL2SFRP2ETNPPLSHOX2IBSPIGF2BP3LOXHS3ST3B1XISTPTX3POSTNTOP2AVEGFACOL3A1NNMTCOL1A2COL1A1PDPNCHI3L1IGFBP3ANXA1
Genes (26): ANXA1, CHI3L1, CNTN3, COL1A1, COL1A2, COL3A1, DPP10, ETNPPL, FSTL5, GABRB2, GABRG2, HS3ST3B1, IBSP, IGF2BP3, IGFBP3, LOX, NNMT, PDPN, POSTN, PTX3, SFRP2, SH3GL2, SHOX2, SPX, TOP2A, VEGFA
